Paper: PMC10322841 (part 2 of 2)
Source: Rummagene, which extracts columns of genes from supplementary tables. Genes are given as human symbols even where the study used another organism, and not in the table's order.

Column: 41598_2023_38117_MOESM7_ESM.pdf-10-GSN
Caption: (|R| > 0.6, p < 0.01, Supplementary Fig. 1A–C and Additional file 1: Table **S2**)  Supplementary Table S2
Genes (40): DNAAF5, GSS, GSTCD, GSTM5, GTF2H3, GTF2IRD2, GTF3C2, GTF3C3, GTPBP4, GTSE1, GYPC, GYPE, H1-5, H2AC11, H2AC13, H2AC16, H2AC17, H2AC4, H2AX, H2AZ1, H2AZ2, H2BC11, H2BC14, H2BC3, H2BC5, H3C10, H3C11, H3C13, H3C15, H3C2, H3C8, H4C6, HCCS, HEATR1, HELB, HELLS, HIGD1B, HJURP, HLA-DMA, HLF

Column: 41598_2023_38117_MOESM7_ESM.pdf-11-HIST1H2BH
Caption: (|R| > 0.6, p < 0.01, Supplementary Fig. 1A–C and Additional file 1: Table **S2**)  Supplementary Table S2
Genes (41): H4C11, HJURP, HLA-E, HMBOX1, HMBS, HMGB3, HMGCLL1, HMMR, HNRNPA3, HOXA4, HOXB7, HS6ST2, HSD17B10, HSD3B7, HSF2BP, HSPA12B, HSPB2, HSPB8, HUS1, HYAL1, HYAL2, ICAM2, ICMT, IDH2, IFT88, IGF2BP3, IGFL2, IGSF10, IGSF9, IKBKE, IL33, ILF2, INMT, INPP5K, INTS8, IPO4, IQGAP3, ISCA2, ITGA11, ITGA8, JPT1

Column: 41598_2023_38117_MOESM7_ESM.pdf-11-HLTF
Caption: (|R| > 0.6, p < 0.01, Supplementary Fig. 1A–C and Additional file 1: Table **S2**)  Supplementary Table S2
Genes (43): EMC1, HLX, HM13, HMBS, HMGA1, HMGB2, HMGXB4, HMMR, HOXA5, HPDL, HPGDS, HPRT1, HPS3, HSF2BP, HSPA12B, HSPB2, HSPD1, HSPE1, HYLS1, IARS1, IGF2BP3, IHH, IL33, ILF2, INCENP, INMT, INPP5K, INTS2, INTS7, INTS8, IPO4, IQGAP3, ITGA8, ITIH3, JCAD, JPH4, JPT1, KANK2, KANK3, KDELR2, KHDC1, MRPL58, PCLAF

Column: 41598_2023_38117_MOESM7_ESM.pdf-12-ITIH5
Caption: (|R| > 0.6, p < 0.01, Supplementary Fig. 1A–C and Additional file 1: Table **S2**)  Supplementary Table S2
Genes (43): ANOS1, CEP126, ITM2A, ITPR1, JADE1, JAM2, JCAD, JDP2, JTB, KANK2, KANK3, KAT2B, KAT6A, KCNK3, KCNN4, KCNT2, KCTD10, KDELR2, KDM1A, KIF11, KIF14, KIF15, KIF17, KIF18B, KIF1C, KIF20A, KIF23, KIF26B, KIF2C, KIF4A, KIFC1, KISS1R, KL, KLF2, KLF4, KLF6, KLF9, KNOP1, KNTC1, KPNA2, KRT10, L2HGDH, PCLAF

Column: 41598_2023_38117_MOESM7_ESM.pdf-12-KIF11
Caption: (|R| > 0.6, p < 0.01, Supplementary Fig. 1A–C and Additional file 1: Table **S2**)  Supplementary Table S2
Genes (36): KIF14, KIF15, KIF17, KIF18A, KIF1C, KIF20A, KIF20B, KIF22, KIF23, KIF24, KIF2A, KIF2C, KIF4A, KIFC1, KLF2, KLHL7, KNTC1, KPNA2, KPNB1, KRT80, LBH, LCTL, LDB2, LDHA, LHFPL6, LIG1, LIMS2, LLPH, LMBR1, LMBRD1, LMNB1, LMNB2, LMO2, LMOD1, P3H4, SYNE3

Column: 41598_2023_38117_MOESM7_ESM.pdf-13-Unnamed_0
Caption: (|R| > 0.6, p < 0.01, Supplementary Fig. 1A–C and Additional file 1: Table **S2**)  Supplementary Table S2
Genes (30): LAD1, LAGE3, LAMP3, LATS2, LDB2, LDHA, LEPROT, LHFPL6, LIFR, LIG1, LIMCH1, LIMK1, LIMS2, LIN7A, LMNB1, LMNB2, LMO2, LMO7, LMOD1, LNP1, LONRF1, LPL, LRR1, LRRC15, LRRC32, LRRC8D, LRRK2, LRRN3, P3H1, P3H4

Column: 41598_2023_38117_MOESM7_ESM.pdf-14-LSAMP
Caption: (|R| > 0.6, p < 0.01, Supplementary Fig. 1A–C and Additional file 1: Table **S2**)  Supplementary Table S2
Genes (41): LSR, LTBP4, LYPD1, LYVE1, MAD2L1, MAGED1, MAL, MAMDC2, MANEAL, MANF, MAOB, MAP3K3, MAP3K8, MAPK13, MARCKSL1, MARCO, MARVELD3, MASP1, MCEMP1, MCM10, MCM2, MCM3, MCM4, MCM5, MCM6, MCM8, MDK, MEA1, MECP2, MEIS1, MELK, MELTF, MEX3A, MFAP4, MIF, MIS18A, MKI67, MLEC, MME, MMP1, MMP11

Column: 41598_2023_38117_MOESM7_ESM.pdf-14-MAD2L1
Caption: (|R| > 0.6, p < 0.01, Supplementary Fig. 1A–C and Additional file 1: Table **S2**)  Supplementary Table S2
Genes (42): CENPU, MAGOHB, MAMDC2, MAOB, MAP3K3, MAP6, MAP6D1, MAPKAPK5, MARS2, MAST4, MASTL, MCFD2, MCM10, MCM2, MCM3, MCM4, MCM5, MCM6, MCM7, MCM8, MDH2, MED10, MEF2A, MELK, MEMO1, MEST, METTL1, METTL23, METTL5, MFAP4, MFNG, MGAT3, MGP, MIF, MINPP1, MIS18A, MKI67, MMP12, MMP28, NIFK, RIOX2, TMT1A

Column: 41598_2023_38117_MOESM7_ESM.pdf-15-Unnamed_0
Caption: (|R| > 0.6, p < 0.01, Supplementary Fig. 1A–C and Additional file 1: Table **S2**)  Supplementary Table S2
Genes (44): MMP12, MMP13, MMP14, MMRN1, MMRN2, MND1, MOCS1, MPDZ, MRPL12, MRPL17, MRPL24, MRPL27, MRPL9, MRPS16, MRPS17, MRPS34, MS4A15, MSI2, MSN, MSTO1, MT1M, MTFP1, MTFR2, MTHFD1, MTIF2, MTURN, MTX1, MYADM, MYBL2, MYCT1, MYH10, MYH11, MYLK, MYO19, MYOCD, MYZAP, NCAPD2, NCAPD3, NCAPG, NCAPG2, NCAPH, NCKAP5, NCOA1, NDC1

Column: 41598_2023_38117_MOESM7_ESM.pdf-15-Unnamed_1
Caption: (|R| > 0.6, p < 0.01, Supplementary Fig. 1A–C and Additional file 1: Table **S2**)  Supplementary Table S2
Genes (43): MMS22L, MND1, MOGAT1, MPHOSPH9, MRPL1, MRPL12, MRPL13, MRPL15, MRPL17, MRPL19, MRPL3, MRPL36, MRPL38, MRPL47, MRPL9, MRPS12, MRPS17, MRPS23, MRPS24, MRPS30, MRPS33, MRPS7, MRTO4, MSH2, MSH6, MSI2, MSTO1, MTA3, MTBP, MTFP1, MTFR1, MTHFD1, MTHFD1L, MTHFD2, MTMR10, MTX2, MUSTN1, MYBL2, MYH10, MYH11, MYL9, MYO19, MYO9A

Column: 41598_2023_38117_MOESM7_ESM.pdf-16-NDC80
Caption: (|R| > 0.6, p < 0.01, Supplementary Fig. 1A–C and Additional file 1: Table **S2**)  Supplementary Table S2
Genes (42): NEBL, NEDD4L, NEDD9, NEIL3, NEK2, NFASC, NIPSNAP1, NKIRAS2, NLN, NME1, NMRAL1, NMU, NOSTRIN, NOTCH4, NPM3, NPNT, NPR1, NR2F1, NRG3, NTN4, NTNG1, NTRK3, NUDT1, NUF2, NUP210, NUP42, NUP85, NUSAP1, OCIAD2, OGN, OIP5, OLFML1, ORC1, ORC6, OTUB2, OTUD1, P2RY14, P4HA3, PAFAH1B3, PAICS, PALMD, PAPSS2

Column: 41598_2023_38117_MOESM7_ESM.pdf-16-MYOC
Caption: (|R| > 0.6, p < 0.01, Supplementary Fig. 1A–C and Additional file 1: Table **S2**)  Supplementary Table S2
Genes (43): MYOCD, MYOZ3, MYZAP, N4BP1, N4BP2L2, NAA15, NAA25, NAP1L4, NAT9, NCAPD2, NCAPD3, NCAPG, NCAPG2, NCKAP5, NDC80, NDRG2, NDST1, NDUFB9, NDUFS6, NEK2, NEXN, NFIX, NFS1, NIF3L1, NLE1, NLN, NME1, NME2, NMU, NOC3L, NOL10, NOL11, NOLC1, NOP14, NOP16, NOP2, NOTCH4, NPR1, NR2F1, NSUN2, NT5C3B, NTRK3, NUCLEOLIN

Column: 41598_2023_38117_MOESM7_ESM.pdf-17-PAQR4
Caption: (|R| > 0.6, p < 0.01, Supplementary Fig. 1A–C and Additional file 1: Table **S2**)  Supplementary Table S2
Genes (40): PARP1, PARP2, PARPBP, PARVA, PBK, PCNA, PCOLCE2, PCP4, PDCD2L, PDE2A, PDE8B, PDIA4, PDK1, PDK4, PDLIM2, PDZD11, PDZD2, PEAK1, PEAR1, PEBP4, PECAM1, PGM2L1, PGM5, PGP, PHACTR1, PHF19, PHF6, PIAS1, PID1, PIGU, PIK3C3, PIK3R2, PIP5K1B, PKIG, PKNOX2, PLAC8, PLAC9, PLCL1, PLEK2, PLEKHA8

Column: 41598_2023_38117_MOESM7_ESM.pdf-17-NUDT1
Caption: (|R| > 0.6, p < 0.01, Supplementary Fig. 1A–C and Additional file 1: Table **S2**)  Supplementary Table S2
Genes (42): CFAP221, NABP2, NUDT5, NUF2, NUP107, NUP155, NUP205, NUP210, NUP37, NUP85, NUPR1, NUSAP1, NXF3, NXPH3, OGN, OIP5, ORC1, ORC5, ORC6, OSTC, OSTCP2, P4HB, PA2G4, PAICS, PALMD, PAQR4, PARG, PARP1, PAXIP1, PBK, PCBD2, PCF11, PCGF6, PCM1, PCNA, PDCD11, PDCD2L, PDCD5, PDE5A, PDE8B, PDIA4, PDIA6

Column: 41598_2023_38117_MOESM7_ESM.pdf-18-PLEKHH2
Caption: (|R| > 0.6, p < 0.01, Supplementary Fig. 1A–C and Additional file 1: Table **S2**)  Supplementary Table S2
Genes (43): PLK1, PLK4, PLLP, PLOD1, PLOD2, PLPP2, PLSCR4, POC1A, PODXL, POLD2, POLDIP2, POLE2, POLQ, POLR2H, PPAT, PPIL1, PPM1G, PPME1, PPP1R14A, PPP1R14B, PPP1R15A, PRC1, PRDM11, PRDX4, PRELP, PRICKLE2, PRKCH, PRMT5, PROM2, PRX, PSAT1, PSMB3, PSMB4, PSMB5, PSMC1, PSMD3, PSMD4, PSMG3, PTGDS, PTGFRN, PTH1R, PTK7, PTPN21

Column: 41598_2023_38117_MOESM7_ESM.pdf-18-PDRG1
Caption: (|R| > 0.6, p < 0.01, Supplementary Fig. 1A–C and Additional file 1: Table **S2**)  Supplementary Table S2
Genes (43): PDSS1, PDZD11, PDZD2, PEAK1, PEBP4, PECAM1, PFDN2, PFDN4, PFKP, PFN2, PGAM1, PGM3, PHACTR1, PHB1, PHF19, PHF2, PI16, PIF1, PIGW, PKMYT1, PLA2G1B, PLAC1, PLAC8, PLAC9, PLK4, PNO1, PNPT1, POC1A, PODXL2, POLA2, POLD1, POLD2, POLDIP2, POLE2, POLE3, POLG2, POLQ, POLR1B, POLR2D, POP1, POP7, PPAT, PPIA

Column: 41598_2023_38117_MOESM7_ESM.pdf-19-PTPRB
Caption: (|R| > 0.6, p < 0.01, Supplementary Fig. 1A–C and Additional file 1: Table **S2**)  Supplementary Table S2
Genes (42): CAVIN1, PTPRM, PTTG1, PYCR1, PZP, QKI, R3HDM1, RAB11FIP1, RAB37, RABIF, RAC3, RACGAP1, RAD51, RAD51AP1, RAD54L, RAI2, RAMP2, RAMP3, RAP1A, RAPGEF4, RASIP1, RASL12, RASSF2, RBMS2, RBMS3, RBP4, RCC1, RCC2, RCCD1, RDM1, RECQL4, RFC2, RFC4, RGCC, RHNO1, RHOJ, RILPL2, RMI2, RNASEH2A, RNF144B, RNF182, RNFT2

Column: 41598_2023_38117_MOESM7_ESM.pdf-19-PPIF
Caption: (|R| > 0.6, p < 0.01, Supplementary Fig. 1A–C and Additional file 1: Table **S2**)  Supplementary Table S2
Genes (42): PPIL1, PPM1G, PPP1R35, PRAM1, PRC1, PRDM6, PRICKLE1, PRIM1, PRKDC, PRMT3, PRPF4, PRPS2, PRR11, PRR19, PRR3, PRTFDC1, PSAT1, PSMA2, PSMB2, PSMB3, PSMB4, PSMC3IP, PSMC4, PSMD1, PSMD11, PSMD12, PSMD14, PSMD2, PSMG3, PSRC1, PTCRA, PTGDS, PTGES2, PTPN21, PTRH2, PTS, PTTG1, PTTG2, PUF60, PURA, PUS1, PUS7

Column: 41598_2023_38117_MOESM7_ESM.pdf-20-ROBO2
Caption: (|R| > 0.6, p < 0.01, Supplementary Fig. 1A–C and Additional file 1: Table **S2**)  Supplementary Table S2
Genes (34): CAVIN2, ROBO4, RPA3, RPL39L, RPN2, RPUSD1, RRAS, RRM1, RRM2, RSPO1, RTKN2, RUNX2, RUSC1, RXFP1, S1PR1, SAC3D1, SACM1L, SAP18, SAPCD2, SASH1, SBK1, SCAI, SCARA5, SCG5, SCGB1A1, SCGB3A2, SCN2B, SCN4B, SCN7A, SCNN1G, SDF2L1, SEC61G, SELP, SEMA3G

Column: 41598_2023_38117_MOESM7_ESM.pdf-20-PYCR1
Caption: (|R| > 0.6, p < 0.01, Supplementary Fig. 1A–C and Additional file 1: Table **S2**)  Supplementary Table S2
Genes (39): PYCR3, QSOX2, R3HDM1, RAB44, RACGAP1, RAD1, RAD18, RAD51, RAD51AP1, RAD51C, RAD54B, RAD54L, RAI2, RAMP2, RAN, RANBP1, RBL1, RCC1, RCCD1, RECQL4, RECQL5, REEP5, RETN, RFC2, RFC3, RFC4, RFC5, RFWD3, RFX2, RHOJ, RILPL2, RMI2, RNASEH1, RNASEH2A, RNF180, RNFT2, ROBO2, RPA3, RPAP3

Column: 41598_2023_38117_MOESM7_ESM.pdf-21-SEMA5A
Caption: (|R| > 0.6, p < 0.01, Supplementary Fig. 1A–C and Additional file 1: Table **S2**)  Supplementary Table S2
Genes (41): SELENOP, SEMA6A, SEMA6D, SERINC2, SERTM1, SESN1, SETBP1, SFTPC, SFTPD, SFXN1, SFXN4, SGCA, SGCG, SGO1, SGO2, SGPL1, SH2D3C, SH3BP5, SH3GL2, SH3GL3, SHANK3, SHCBP1, SHMT2, SHROOM4, SIK2, SKA1, SKA3, SLC19A3, SLC1A4, SLC25A10, SLC25A13, SLC25A39, SLC2A1, SLC39A7, SLC46A2, SLC50A1, SLC6A4, SLC6A8, SLCO5A1, SLFN13, SLIT2

Column: 41598_2023_38117_MOESM7_ESM.pdf-21-RPE
Caption: (|R| > 0.6, p < 0.01, Supplementary Fig. 1A–C and Additional file 1: Table **S2**)  Supplementary Table S2
Genes (39): CAVIN2, ENTR1, RPL39L, RPLP0, RPP40, RPS21, RPS7, RRM1, RRM2, RRP1B, RRP36, RRS1, RSRC1, RTKN2, RUNX1T1, RUVBL1, RXRA, S1PR4, SAAL1, SASS6, SCARA5, SCN2B, SCN4B, SCN7A, SCRIB, SEC14L3, SEC61G, SEMA3G, SEMA5A, SF3B6, SFXN4, SGCA, SGCG, SGO1, SGO2, SH2D3C, SHC3, SHCBP1, SKA1

Column: 41598_2023_38117_MOESM7_ESM.pdf-22-SLIT3
Caption: (|R| > 0.6, p < 0.01, Supplementary Fig. 1A–C and Additional file 1: Table **S2**)  Supplementary Table S2
Genes (43): SLK, SMAD9, SMCO3, SMYD3, SNCA, SNRK, SNRNP25, SNRPC, SNX1, SNX6, SOCS2, SORBS1, SOSTDC1, SOX17, SOX4, SOX7, SPAG4, SPAG5, SPARCL1, SPART, SPATS2, SPC24, SPC25, SPDL1, SPNS2, SPOCK2, SPP1, SPTBN1, SPX, SRD5A1, SRM, SRPK1, SRPRB, SRPX, SSR4, ST14, ST6GALNAC6, STAP2, STARD13, STARD8, STARD9, STIL, STK39

Column: 41598_2023_38117_MOESM7_ESM.pdf-22-SKA2
Caption: (|R| > 0.6, p < 0.01, Supplementary Fig. 1A–C and Additional file 1: Table **S2**)  Supplementary Table S2
Genes (33): SKA3, SLBP, SLC16A3, SLC19A3, SLC25A10, SLC25A13, SLC25A15, SLC25A39, SLC27A1, SLC2A1, SLC30A6, SLC35B1, SLC35B2, SLC50A1, SLC6A16, SLC6A4, SLC7A1, SLC7A5, SLFNL1, SLIT2, SMAD6, SMARCA2, SMC2, SMC4, SMUG1, SNF8, SNRPA1, SNRPD1, SNRPD2, SNRPD3, SNRPF, SNRPG, SNX22

Column: 41598_2023_38117_MOESM7_ESM.pdf-23-STMN1
Caption: (|R| > 0.6, p < 0.01, Supplementary Fig. 1A–C and Additional file 1: Table **S2**)  Supplementary Table S2
Genes (41): STOM, STX11, STX12, STXBP6, STYXL1, SULF1, SUV39H2, SVEP1, SYNE1, SYNM, SYNPO2, TACC1, TACC3, TACO1, TAL1, TBX2, TBX3, TBX5, TCF19, TCF21, TCF3, TDP1, TEK, TENM4, TFAP2A, TGFBR3, THBD, THBS2, TICRR, TIE1, TIMELESS, TIMM50, TIMM9, TIMP3, TK1, TLCD1, TMED3, TMED9, TMEM100, TMEM177, TNS2

Column: 41598_2023_38117_MOESM7_ESM.pdf-23-SNX30
Caption: (|R| > 0.6, p < 0.01, Supplementary Fig. 1A–C and Additional file 1: Table **S2**)  Supplementary Table S2
Genes (42): ELOC, FASTKD4, SPAG4, SPAG5, SPARCL1, SPATA18, SPC24, SPC25, SPOCK2, SPTAN1, SRD5A1, SRP68, SRPRB, SRSF9, SSRP1, ST6GALNAC6, STARD13, STEAP1, STEAP1B, STIL, STIP1, STX12, SULT1A2, SUV39H1, SUV39H2, SUZ12, SYAP1, SYNE1, SYNPO2, SYT15, TACC1, TACC3, TACO1, TADA2A, TAF2, TARS1, TATDN1, TBX2, TBX3, TBX4, TCF19, TCF21

Column: 41598_2023_38117_MOESM7_ESM.pdf-24-TMEM178A
Caption: (|R| > 0.6, p < 0.01, Supplementary Fig. 1A–C and Additional file 1: Table **S2**)  Supplementary Table S2
Genes (42): TMEM184A, TMEM204, TMEM47, TMEM63C, TMEM74B, TMEM88, TMOD1, TMTC1, TNFRSF18, TNNC1, TNPO1, TNS1, TOX2, TPBG, TPI1, TPX2, TRAF4, TRAIP, TRHDE, TRIM59, TRIP13, TRMT5, TROAP, TRPC6, TSC22D1, TSPAN18, TSPAN5, TSPAN7, TTC28, TTK, TUBB, TUBG1, TXNDC17, TYMS, UBE2C, UBE2T, UBL3, UGGT1, UHRF1, UPK3B, UQCRQ, UROS

Column: 41598_2023_38117_MOESM7_ESM.pdf-24-TDG
Caption: (|R| > 0.6, p < 0.01, Supplementary Fig. 1A–C and Additional file 1: Table **S2**)  Supplementary Table S2
Genes (42): ALYREF, NDC1, NEMP1, PACC1, TDRKH, TEK, TFCP2, TGFB1I1, THOP1, THSD1, TIGD5, TIMELESS, TIMM23, TIMM50, TIMM8A, TIPIN, TK1, TLR5, TMEM100, TMEM132A, TMEM167A, TMEM177, TMEM182, TMEM223, TMEM69, TMEM79, TMPO, TNFSF12, TNNC1, TNS1, TNS2, TNXB, TOMM40, TOMM70, TONSL, TOPBP1, TPI1, TPPP3, TPRKB, TPX2, TRAIP, VMA12

Column: 41598_2023_38117_MOESM7_ESM.pdf-25-USP53
Caption: (|R| > 0.6, p < 0.01, Supplementary Fig. 1A–C and Additional file 1: Table **S2**)  Supplementary Table S2
Genes (29): CCN5, NSD2, VAPA, VARS1, VDR, VGLL3, VIPR1, VPS72, VWF, WASF3, WDHD1, WFDC1, WFS1, WIF1, WNT2B, XDH, XPO5, XPR1, YDJC, YIPF1, YIPF2, YKT6, YPEL5, ZBTB16, ZBTB4, ZFP36, ZNF106, ZNF93, ZWINT

Column: 41598_2023_38117_MOESM7_ESM.pdf-25-TRIM37
Caption: (|R| > 0.6, p < 0.01, Supplementary Fig. 1A–C and Additional file 1: Table **S2**)  Supplementary Table S2
Genes (43): TRIM59, TRIP13, TRMT5, TROAP, TSFM, TSN, TSR1, TTC27, TTF2, TTI1, TTK, TUBA1C, TUBB3, TUBG1, TWF1, TYMS, UBA2, UBE2C, UBE2S, UBE2T, UBE3C, UBFD1, UCHL5, UCK2, UHRF1, UMPS, UNG, UNK, UPK3B, URB2, USHBP1, USP39, UTP11, UTP18, UTP6, VGLL3, VIPR1, VRK1, VSIG2, WDHD1, WDR12, WDR3, WDR4

Column: 41598_2023_38117_MOESM7_ESM.pdf-26-Unnamed_0
Caption: (|R| > 0.6, p < 0.01, Supplementary Fig. 1A–C and Additional file 1: Table **S2**)  Supplementary Table S2
Genes (5): NTAQ1, WDR46, WDR62, WDR7, WDR75

Column: 41598_2023_38117_MOESM7_ESM.pdf-39-Unnamed_0
Caption: (|R| > 0.6, p < 0.01, Supplementary Fig. 1A–C and Additional file 1: Table **S2**)  Supplementary Table S2
Genes (5): XPO1, XPOT, XRCC3, XYLB, YARS1

Column: 41598_2023_38117_MOESM7_ESM.pdf-47-Unnamed_0
Caption: (|R| > 0.6, p < 0.01, Supplementary Fig. 1A–C and Additional file 1: Table **S2**)  Supplementary Table S2
Genes (9): ZNF367, ZNF485, ZNF544, ZNF607, ZNF695, ZNHIT3, ZPR1, ZWILCH, ZWINT
